Paper: PMC6857284
Gene lists read by software from the paper's tables and supplementary files (Rummagene). Names were converted to human gene symbols, whatever the organism studied; row order is not kept.

Column: 12967_2019_Article_2135.nxml--Gene
Caption: from HUVECs using TRIzol according to the manufacturer’s instructions. First-strand cDNA was generated from **1**  Primers for qRT-PCRAMPK-αCTGFCYR-61VCAM1ICAM1IL-6IL-8YAPTAZGAPDH
Genes (8): CCN1 CCN2 CXCL8 GAPDH ICAM1 IL6 VCAM1 YAP1
